Gene lists read by software from the paper's tables and supplementary files (Rummagene). Names were converted to human gene symbols, whatever the organism studied; row order is not kept.

Genes (36): FASTK AP1S2 PSIP1 ZNF446 RPLP0 TRIM55 H4C3 CDCA8 CAPG PRKRIP1 VCF1 THOP1 GOLGA4 CFAP36 RUFY1 FSCN3 PHIP SF3A1 EPRS1 NUCKS1 GPATCH4 PHLDB3 CASK SCNM1 ZNF586 PFDN4 RRAGD EIF2AK4 DSTN RAB24 LPCAT1 EED CCZ1B VPS50 TUBB4B ZFP41
Column: 1479-5876-7-85.nxml--Gene_Name
Caption: analysis comparing gene sets in liver tissues from HCV-related HCC and HCV-related non-HCC counterpartidentified **3**  The first 40 up-regulated genes in HCV-related HCCCAPGOCC-1EEDRPLP0RPLP0P2AP1S2RRAGDPFDN4CCDC104C7orf28BPSIP1LPCAT1FSCN3RAB24ZNF446SEC11BZNF586SCNM1SF3A1RUFY1TRIM55GOLGA4GPATCH4THOP1TUBB2CPHLDB3FAM104AFASTKEIF2AK4ZFP41PRKRIP1DSTNPHIPNUCKS1TNRC8CCDC132EPRSHIST1H4CCDCA8

Paper: PMC2768694
